Source: Rummagene, which extracts columns of genes from supplementary tables. Genes are given as human symbols even where the study used another organism, and not in the table's order.

Genes (15): BACH2, BCL2, BCL7A, BTG2, EBF1, IGLL5, MEPCE, MTSS1, MYO1E, NBPF3, RPS17, S1PR2, SERPINA9, TCL1A, WASHC1
Column: pone.0040332.s006.xls-LY110Dec20_H3K4me2_Run110412_s-Gene
Caption: ChIP-seq data from OCI-Ly1 cells, we observed additional SHM hotspots in OCI-Ly1 cells (Supporting **Table S3**)  Stats of SHM hotspots in OCI-Ly1 identified using H3K4me2 ChIP-seq data. (XLS)  Click here for additional data file

Genes (41): ANAPC13, ARL17A, ARL17B, BACH2, BCL2, BCL6, BCL7A, BTG2, CCZ1B, CEP63, CIITA, CXCR4, DDX11, DUX4, EBF1, FAM86B1, FRG2C, IGLL5, IRF8, MAN2A1, MEF2B, MRPL45, MYO1E, NCOA3, PARG, PIM1, PIM2, PLCXD1, RFTN1, RHOH, ROCK2, RPS17, RUBCNL, S1PR2, STARD7, TCL1A, TNFRSF14, USP17L2, WASHC1, ZFP36L1, ZNF596
Column: pone.0040332.s005.xls-SHM_Hotspots_Summary-Gene
Caption: region hotspots in OCI-Ly1 and 15 SHM hotspots in OCI-Ly8 cells (Table 2, Supporting **Table S2**)  Stats of SHM hotspots identified using H3K4me3 ChIP-seq data in NB, GCB, OCI-Ly1, and OCI-Ly8. (XLS)  Click here for additional data file

Genes (445): ABHD12, ABRACL, ACOT1, ACTN2, ADAM19, ADIPOR2, AFF1, AGBL3, AGFG1, AHCY, AKAP13, ALG9, ALKBH5, AMFR, AMPD3, ANAPC1, ANKRA2, ANKRD30BL, ANKS6, ANP32A, AP4E1, APBB1, APPL1, ARF3, ARL17B, ARL9, ASAH1, ASAP2, ATAD3B, ATG4B, ATM, ATN1, ATP10A, ATXN7L1, ATXN7L3, AXIN2, BAG5, BARD1, BCL11A, BCL2A1, BET1, BLTP3A, BMAL2, BRD9, BTBD9, C1QL4, C2CD4A, C7orf57, CACFD1, CACNG8, CALM3, CAMTA1, CAPRIN1, CAPRIN2, CBX1, CBX3, CCDC74A, CCDC88B, CCDC93, CCNL1, CCZ1B, CD81, CD84, CDC42BPA, CDK2AP1, CDK9, CDON, CDS1, CHCHD6, CHRFAM7A, CLCN7, CLEC4G, CLIP1, CLPP, CNN3, COA6, COL23A1, COL6A1, COMMD2, CRABP2, CRACR2A, CRHR1, CSH2, CST9, CSTL1, CXCL16, CYBC1, CYFIP1, CYP20A1, CYP4F11, DCHS1, DDX11, DDX5, DDX52, DERA, DGKG, DGKZ, DHFR, DNAJB9, DNM3, DRAP1, DRD1, DSP, DTX1, DTX2, DUSP22, DUSP4, DUX4, DVL1, DYM, ECE1, ECI1, EEF2KMT, EFNA1, EFNB2, EFR3B, EHD1, EIF4A1, ELOVL6, EOGT, EPHB6, ERBB3, ERMP1, ESAM, ESRP2, FAM174A, FAM185A, FAM86B1, FAM86B2, FAN1, FBXO25, FBXO31, FCMR, FMNL2, FOXRED2, FRG2C, FRMD8, FST, FUT4, G3BP2, GALNT16, GALNT3, GCC1, GFPT2, GKAP1, GNA13, GNAO1, GNG11, GOLGA3, GPHN, GSK3B, GUSB, GXYLT1, H1-0, H2AC16, H2AC21, H2BC12, H3C11, H3C14, H4C14, H4C16, HABP4, HAS3, HBA1, HBA2, HBB, HDGFL2, HERC1, HERC2, HES1, HES4, HFE, HGSNAT, HIGD1A, HLA-DQB2, HLA-DRB5, HNF1B, HNRNPA1L2, HNRNPA2B1, HSD11B2, HSP90AB1, HVCN1, IGF2BP2, IGFLR1, IL20RA, INPP4B, INSR, INTS10, IRAK1BP1, ITGA2, JAM3, JMY, KANK1, KANSL3, KAT2B, KATNAL1, KCNH4, KCTD5, KDM4C, KIF26A, KLF14, KLHDC9, KLHL29, KTN1, LCE4A, LDHA, LEKR1, LGALS1, LGALSL, LGR6, LHB, LMBRD2, LMF1, LRP10, LRRC37A3, LRRC8B, LTK, LYL1, MAB21L1, MAP1A, MAP1LC3B, MAU2, MBP, MBTPS1, MCF2L, METTL5, MIB2, MICAL3, MMP17, MNT, MORC3, MOXD1, MPEG1, MRPL33, MRPL45, MRPL48, MRPS34, MSANTD2, MSL2, MTCL2, MTMR4, MYADM, MYO15B, MZT2B, NAP1L4, NDUFA13, NDUFB4, NFATC3, NFKB1, NIF3L1, NNT, NPDC1, NPEPPS, NRIP3, NSUN4, NT5C, NT5DC2, NT5M, NUP50, ORAI1, OSBPL10, OTOP1, PACSIN2, PANX1, PAPOLA, PARP12, PCDHA5, PCGF3, PDIA6, PET117, PEX11G, PHF10, PHF13, PKDCC, PLEC, PLEKHG1, PLPP5, POGK, POLR2H, POMZP3, POTEG, PPA2, PPIL3, PPM1A, PPM1B, PPP1CA, PPP4R3A, PRDM9, PRKCB, PRKCZ, PRR20A, PRR7, PRRC2C, PSD3, PSMA3, PTPRCAP, PTPRS, PXMP4, QSER1, RAB3C, RAB6C, RALGPS1, RAP1B, RAP2B, RARG, RASD2, RASGEF1B, RASGRF1, RASL12, RBM26, RCN1, RFTN1, RGS2, RIC3, RIDA, RIMBP3, RIMBP3B, RNF10, RNF123, RNF216, RNF24, RNF26, RNMT, ROGDI, ROPN1, RPS17, RPS9, RRP1, S1PR4, SACM1L, SCARB2, SEC11A, SELENOT, SEMA6A, SFT2D3, SHB, SHC2, SHQ1, SIX4, SKI, SLC16A8, SLC22A23, SLC2A11, SLC35C1, SLC35E2B, SLC41A1, SLC8A3, SMARCD3, SMCO4, SMG8, SNX16, SP2, SPATA7, SPECC1, SRP9, SRSF12, SRSF9, STEAP1, STK33, STK39, SUGP1, SUZ12, SYNE2, TAB2, TAF4B, TANC1, TCF3, TEAD2, TECPR1, TENT5C, TEX264, THAP8, THAP9, TIMM13, TLK2, TMBIM1, TMC8, TMEM11, TMEM145, TMEM186, TMEM201, TMEM230, TMEM38B, TMEM63A, TNFSF9, TNK2, TOLLIP, TOMM70, TOP6BL, TOR3A, TP53INP1, TPGS2, TPPP, TPT1, TRAP1, TRAPPC3, TRAPPC8, TSEN2, TSPYL1, TTC4, TTC7A, TVP23B, UBAC1, ULBP3, USP17L2, USP32, USP7, UTP20, VAMP3, VASP, WASHC1, WDFY3, WDR4, WDR47, WDR73, WRNIP1, XPO1, XRCC3, YWHAH, YWHAZ, ZBP1, ZBTB24, ZBTB45, ZDHHC23, ZFC3H1, ZFP1, ZFYVE28, ZHX1, ZNF114, ZNF12, ZNF212, ZNF273, ZNF276, ZNF286A, ZNF398, ZNF492, ZNF502, ZNF564, ZNF594, ZNF627, ZNF799, ZNF83, ZNF853, ZNG1B, ZNG1F
Column: pone.0040332.s004.xls-Promoter_SNV_Genes-Genes_that_have_novel_promoter_SNVs
Caption: identified the genes that contain these novel SNVs at their 5′ regulatory regions (Supporting **Table S1**)  Lists of genes that have novel 5′ gene regulatory region SNVs in NB, GCB, OCI-Ly1, and OCI-Ly8, and genomic locations of novel SNVs identified in SHM hotspots. (XLS)  Click here for additional data file

Genes (186): ABRACL, ACOT1, ADAM19, ADIPOR2, ADISSP, AGBL3, AGFG1, AKAP13, ALDH3A2, ALKBH5, ANKRD30BL, AP3D1, APOL2, ARL17B, ARL9, ASAH1, ATAD3B, ATXN7L1, BARD1, BCL11A, BET1, BRCA1, BTN3A1, C17orf58, C1QL1, C7orf57, CCDC106, CCDC93, CD19, CDC50B, CDCA8, CDK8, CDKN1C, CEP57L1, CHRFAM7A, COA6, COL6A1, COMMD2, CPAP, CSH2, CSTL1, DDX11, DEPDC5, DGKZ, DNAJB9, DUX4, EEF2KMT, EIF4EBP1, ELOVL6, EPG5, EPHB6, ERBB3, ERBIN, ERV3-1, ESRP2, FAM185A, FAM86B1, FAM86B2, FBXO31, FCHO1, FCMR, FMNL2, FRG2C, FRMD8, GFPT2, GMEB2, GPHN, GRAMD2B, H2AC16, H3C11, H4C14, HBB, HDGFL2, HNRNPA2B1, HSD11B2, HSPA6, HTATIP2, IGFLR1, IGSF21, IRAK1BP1, JARID2, KAT2B, KCNC4, KCTD5, KLHDC9, LCE4A, LGR6, MAPRE2, MARK4, MBP, MCF2L, MRGPRG, MRPL45, MTMR4, NBPF3, NDUFA13, NECAP1, NIF3L1, NNT, NR1I3, OSBPL10, PCNX3, PDE4B, PDIA6, PDPR, PDXDC1, PLPP5, PPIL3, PRAMEF17, PRAMEF20, PRKCZ, PRMT1, PRR20A, PRRC2C, PSMA3, PTPRS, PXMP4, PYGB, QSER1, RAP2B, RASGRF1, RFTN1, RHOH, RIDA, RMC1, RNF123, RNMT, ROPN1B, RPL13A, RPS6, RSBN1L, SATB2, SELENOT, SEMA6A, SFT2D3, SLC71A2, SLC8A3, SMAD9, SMG8, SNX16, SP2, SPATA7, SPI1, SPSB1, SRP9, SRSF3, ST6GAL1, SUCLG1, SUZ12, TAB2, THAP8, THAP9, TNFSF9, TNK2, TOMM70, TPGS2, TPM3, TPT1, TRAP1, TSEN2, UBE2E2, UBE2I, ULBP3, USP17L2, USP32, UTP20, VAMP3, VPS72, WASHC1, WDR4, WDR5B, WDR73, ZBP1, ZDHHC23, ZFC3H1, ZFP1, ZMYM2, ZNF273, ZNF343, ZNF398, ZNF492, ZNF502, ZNF564, ZNF594, ZNF691, ZNG1B
Column: pone.0040332.s004.xls-Promoter_SNV_Genes-Unnamed_1

Genes (739): ABCA1, ABCB4, ABCB9, ABHD12, ABHD15, ABHD5, ABR, ACAA1, ACTB, ACTR8, ADAM15, ADAR, ADAT1, ADGRF3, ADIPOR2, ADPRHL1, ADRB2, AFF3, AGL, AGPAT2, AK3, AKR7A2, ALG6, ALG9, AMIGO2, ANKHD1-EIF4EBP3, ANKRD10, ANKRD20A1, ANKRD28, ANKRD30BL, ANKRD36, ANKRD36B, ANKS6, ANTKMT, AP1M1, APOBEC3G, APOL4, APOLD1, ARF5, ARHGAP11A, ARHGEF16, ARL15, ARL17B, ARLN, ARMC6, ATAD2B, ATL1, ATP1B3, ATXN2L, B2M, B3GNT7, B4GALT4, B4GALT6, BACH2, BAHD1, BAX, BAZ1A, BAZ1B, BAZ2B, BBC3, BCL11A, BCL2, BCL2L1, BCL6, BCL7A, BCL7B, BEND3, BFAR, BIRC2, BKGD, BLTP3A, BMAL1, BNIP3L, BORA, BORCS8-MEF2B, BPTF, BRD7, BRPF1, BTG1, BTG2, BTN3A1, C15orf40, C18orf32, C1orf122, C4orf46, CAAP1, CAB39, CABIN1, CACNB1, CACNB4, CAMTA1, CAND1, CANT1, CAPN15, CAPRIN2, CASP8, CASTOR2, CATSPERG, CBX5, CCDC42, CCDC66, CCDC74A, CCDC85B, CCDC88A, CCDC9, CCM2, CCN1, CCND3, CCZ1B, CD302, CD74, CD81, CD83, CD8A, CDC42EP3, CDK11B, CDK17, CDKN2A, CDKN2D, CEP63, CEP85L, CERK, CFAP53, CHD1, CHD3, CHLSN, CHMP4A, CHORDC1, CHRFAM7A, CHTF18, CKAP2, CLCC1, CLCN7, CLOCK, COP1, COQ8B, CORO1B, COX11, COX20, COXFA4, CRNKL1, CSK, CTBP1, CTBS, CTNNAL1, CTNS, CUX1, CXCR4, CXXC5, CYB5R4, CYP4V2, CYP51A1, DALRD3, DBR1, DCP2, DCUN1D1, DDX11, DDX41, DEDD, DENND1B, DGKA, DHCR7, DIXDC1, DLD, DNAJB1, DNAJB5, DNAJC4, DNMT1, DNMT3B, DNPEP, DPM2, DPP7, DTX1, DTX2, DUSP1, DUSP22, DVL1, DYNLL1, DYRK2, EBF1, ECI1, EDEM1, EEF1B2, EEF2, EEIG1, EFCAB6, EFHD2, EFNA1, EID1, EIF2B5, EIF3M, EIF4A3, EIF4H, EMC7, ENAH, ENDOD1, EOGT, EPG5, ERI1, ERO1A, EXOC3, EZH2, EZR, FAABTP, FAHD2B, FAM111B, FAM133B, FAM161A, FAM174C, FAM177A1, FAM185A, FAM234A, FAM81A, FAM86B1, FAM86B2, FARSA, FASN, FCGR2B, FCGR2C, FKBP4, FLI1, FOXI3, FOXO1, FRAS1, FRG2, FSD1, FUCA1, GADD45A, GALNT11, GCN1, GCSAM, GGT5, GK5, GKAP1, GLB1, GLS, GLTPD2, GNA13, GOLGA3, GPR137C, GPR176, GRAMD1C, GRAP, GRAPL, GRHPR, GRK6, GSAP, GSDMA, GTF2IRD2B, GTF3C4, H1-0, H1-4, H1-5, H2AC18, H2AC25, H2AC6, H2BC12, H3C8, H4C16, HAGHL, HAX1, HDAC2, HDAC7, HDGFL2, HDIP1, HELZ2, HERC6, HGH1, HGSNAT, HLA-B, HMGN1, HMGXB4, HS6ST3, HSD17B12, HSPA1A, HSPA1B, HSPA5, IFI30, IFNAR1, IFT122, IFT25, IFT70A, IGLL5, IL4R, ILDR2, IMMT, IMP3, INSM2, INTS11, IPO11, IPO7, IRF8, IRX5, ITFG2, ITGAV, IWS1, JAZF1, JMY, JOSD2, JRK, JTB, KANK3, KAT6A, KBTBD7, KCNK13, KCTD5, KDM3B, KDM4B, KDM7A, KEAP1, KIF14, KIF4B, KLC3, KLHL14, KLHL21, KLHL6, KPNB1, KTN1, KYAT1, L3HYPDH, LARP1B, LETMD1, LIG4, LIMD1, LIN9, LIPG, LLGL2, LMBR1, LMNB1, LONRF1, LPCAT1, LRRC25, LRRC37A3, LRRFIP1, LRRK1, LTB, LUC7L, LYL1, LYN, MAN2A1, MAP2K2, MAP3K1, MAP3K3, MAP3K6, MAP4K1, MAPK14, MAPKAPK5, MARK4, MAX, MBOAT7, MBTPS1, ME2, MED1, MED12L, MED16, MED26, MEF2C, MEIS2, MELTF, MEPCE, MEST, METRN, MFHAS1, MGAT1, MILR1, MLST8, MOCS2, MORF4L1, MREG, MRPL18, MRPL23, MRPL28, MRPL39, MRPL45, MRPL49, MSH2, MSL2, MSMO1, MSRA, MTA3, MTIF3, MTMR12, MTSS1, MTX1, MYO1E, MYO5C, MZT2B, N4BP3, NARS1, NBEA, NCKIPSD, NCLN, NCOA3, NCOA5, NDE1, NECAB3, NEK7, NFATC1, NFE2L1, NFE2L2, NFIA, NFU1, NGRN, NIPSNAP2, NOL9, NOTCH2, NPEPL1, NPEPPS, NPRL3, NR5A2, NRN1, NSD1, NSMCE1, NUP153, NUP98, NUS1, OPLAH, ORAI1, OSBPL10, OSBPL3, P2RX4, P4HTM, PAFAH1B2, PAGR1, PARN, PCBP1, PCBP4, PCMTD1, PCNX3, PCYT2, PDCD6, PDE7A, PDK1, PFN1, PHF12, PHF13, PHF20, PHLPP1, PHTF1, PHYKPL, PIEZO1, PIGQ, PILRB, PIM3, PIN1, PINK1, PIP4P1, PIP5K1B, PITPNA, PITX1, PKN1, PLCL2, PNKP, PNP, POFUT2, POFUT3, POLR1E, POMZP3, POU2AF1, POU2F1, POU2F2, POU4F1, PPAT, PPM1B, PPM1M, PPOX, PPP1R21, PPP1R7, PPP1R9B, PPP2R5E, PRC1, PRICKLE1, PRKCA, PRKCB, PRMT2IP, PROX1, PRPF19, PRPF6, PSIP1, PSMB9, PSMC3IP, PSMC5, PSMD4, PTPN11, PTRH1, QDPR, QKI, RAB10, RAB15, RAB43, RAB6C, RABGAP1, RABGEF1, RAC1, RAD23B, RAD51B, RALGDS, RAN, RASA4, RASSF2, RBAK, RBFOX2, RBP5, RBSN, RCSD1, REEP4, RETREG2, RFTN1, RHOH, RICTOR, RIMBP3, RIMBP3B, RMND5A, RNASET2, RNF11, RNF123, RNF13, RNF144B, RNF169, RNF6, ROCK2, RORA, RPL10A, RPL13, RPL14, RPRD1A, RPS13, RPS15A, RPS17, RPS27L, RPS6, RPUSD1, RUFY1, RYBP, S1PR2, SAV1, SCCPDH, SCMH1, SEC31A, SEC61A1, SEC63, SEL1L3, SELENOS, SEMA4F, SERP1, SESN2, SETD4, SH2B2, SH2D2A, SH3BP5L, SH3PXD2B, SIRT5, SIX4, SKIL, SLC17A5, SLC29A1, SLC29A4, SLC35B4, SLC35D1, SLC35E2B, SLC35F6, SLC35H1, SLC37A2, SLC39A13, SLC44A1, SLC6A6, SLC6A9, SLC7A5, SLC8B1, SLC9A3, SLU7, SLURP1, SMAD1, SMAD3, SMARCAD1, SMC2, SMCHD1, SMCO4, SMG7, SNRPD3, SNTB1, SOAT2, SOCS1, SOS2, SPATA7, SPDL1, SPG7, SPIB, SPN, SPNS1, SPRED2, SPSB1, SPTAN1, SRP19, SRP54, SRRM2, SRSF3, ST3GAL4, ST6GAL1, STARD7, STIM2, STK17A, STK24, STK38L, STXBP5, SUN1, SYNE2, SYNGR2, SYPL1, SZT2, TAPBPL, TASOR, TATDN1, TBC1D2B, TCAF2, TCL1A, TEAD3, TECPR2, TENT4A, TESMIN, THAP3, THOC3, THOC7, THOP1, TIMM13, TIMM22, TLK2, TLNRD1, TMED2, TMEM102, TMEM109, TMEM129, TMEM131, TMEM131L, TMEM184C, TMEM209, TMEM216, TMEM260, TMEM69, TMEM80, TMEM97, TNRC6A, TOM1, TOMM70, TOP1MT, TOPBP1, TOR3A, TRAF4, TRAPPC2L, TRAPPC4, TRAPPC9, TRERF1, TRMT1, TRRAP, TSPAN12, TSPAN3, TSPYL5, TTC32, TTC9, TTF2, TVP23B, TXNDC5, U2AF1L4, UBE2D2, UBXN11, UBXN7, ULK4, UNC119B, UNKL, UPF3A, URGCP, USP13, USP3, USP34, USP7, UTP3, UVRAG, VAMP3, VASP, VPS4A, VPS54, WASHC1, WASHC3, WDR26, WDR31, WDR62, WEE1, WNT4, WSB2, XPO1, YEATS2, ZBTB14, ZBTB44, ZBTB7A, ZC3H15, ZC3H18, ZC3H6, ZCCHC3, ZCCHC8, ZCWPW1, ZDBF2, ZFAND2A, ZFP36L1, ZKSCAN3, ZMAT3, ZMYM4, ZNF124, ZNF16, ZNF2, ZNF20, ZNF260, ZNF277, ZNF28, ZNF282, ZNF480, ZNF492, ZNF524, ZNF561, ZNF573, ZNF589, ZNF594, ZNF596, ZNF598, ZNF611, ZNF628, ZNF638, ZNF658, ZNF707, ZNF718, ZNF746, ZNF75A, ZNF773, ZNF799, ZNF84, ZNF85, ZNRF2, ZRANB3, ZSWIM6, ZZZ3
Column: pone.0040332.s004.xls-Promoter_SNV_Genes-Unnamed_2

Genes (372): ACAP1, ACOT13, ADAM17, ADAMTS6, ADARB1, ADM, AEBP1, AFF3, AGPAT5, AKAP13, AKAP17A, ALDH5A1, ALOX15, AMMECR1L, ARF6, ARID5B, ARL17B, ARL5A, ARMC6, ASCC1, ATAD2B, ATXN7L3B, B4GALT4, BACH2, BCL2, BCL2L1, BCL2L13, BCL6, BIK, BIRC3, BMP7, BPGM, BRWD3, BTG2, C12orf60, C22orf39, C2CD5, C6orf47, CAAP1, CAMKMT, CARD8, CARMIL1, CC2D1A, CCDC66, CCNF, CCNYL1, CCZ1B, CD19, CD74, CD99, CDK9, CEP128, CEP41, CEP63, CFAP276, CHLSN, CHMP1A, CHMP4A, CHPF2, CIITA, CLCN3, CNEP1R1, CNNM4, CNOT1, CNOT9, COPS9, COPZ1, COX7B, COXFA4, CREBRF, CSTF3, CTSA, CWC15, CWF19L2, CXCR4, CXCR5, CYC1, CYTIP, DALRD3, DDX11, DDX56, DEXI, DGKZ, DHCR24, DLGAP4, DNAJC16, DNAJC25-GNG10, DNASE1L1, DR1, DTX1, DUSP11, DYNLT2B, EBF1, EFCAB13, EIF4EBP1, ENOX2, EPS8, ERCC6L, ETS1, ETV6, FAM168A, FAM86B2, FBXL3, FBXL6, FBXO5, FCGR2B, FCGR2C, FCHSD2, FKBP4, FLI1, FOXO1, FOXRED2, GALNT7, GFM1, GGCT, GGNBP2, GGPS1, GIMAP2, GLI1, GRK5, GSK3A, GSTM4, GTF2A1, GTF2H3, H2AC6, H2BC12, H4C5, HACL1, HAUS1, HDAC9, HERC2, HIF1A, HIPK3, HNRNPC, HNRNPF, HOMER1, HPS4, HRAS, IFITM3, IFT88, IGBP1, ILF2, INTS6L, IQGAP2, IREB2, JADE1, KDM3A, KLHL21, KMT5A, LDB1, LENG8, LIMA1, LLGL2, LNX1, M6PR, MACROH2A1, MAGOH, MANEA, MANF, MAP3K9, MAPK3, MCF2L2, MED20, MED28, MED29, MGMT, MGRN1, MIEN1, MMAB, MND1, MRFAP1, MRPL28, MRPL35, MRPL38, MRPL45, MRPS30, MSL1, MSRA, MTF2, MUTYH, MXI1, MYC, MZT2A, NAA25, NAA30, NBPF1, NBPF3, NBR1, NCK1, NGRN, NOB1, NOL7, NOL9, NUCB1, ORMDL2, OSBPL10, P2RX5, P2RY8, PAQR3, PARG, PARP8, PCNA, PCNX4, PDK2, PDP1, PDXDC1, PEBP1, PIEZO1, PIM1, PIM2, PKD1, PLCXD1, PLRG1, PMS1, POC1B, POLR2J, POLR2J2, POLR2J3, PPARGC1B, PPM1A, PPM1F, PPP1R18, PRKAB1, PRKCB, PRKG1, PRPSAP2, PRTG, PTGES2, PUM1, PUS3, PUS7, RAB40C, RALGPS2, RBAK, RBKS, RBM33, RBM34, RBM42, RBMX2, RCC2, RCOR3, RESF1, RFC2, RHOH, RMND5A, RNASET2, RPL11, RPL13, RPL26, RPL37, RPL39, RPL7, RPRD2, RPS17, RPS2, RPS3A, RRAGA, RRAGC, RRM2B, RTTN, RUBCNL, RUMY2, RUNDC1, S1PR2, S1PR4, SAR1A, SCD5, SCP2, SDF4, SEC63, SEL1L3, SELENOO, SEMA3A, SENP3, SETD5, SETMAR, SGSM3, SLC16A1, SLC25A22, SLC26A1, SLC29A1, SLC29A2, SLC38A5, SLC38A6, SLC6A6, SLC71A2, SMC1B, SMC2, SMC5, SMIM15, SNRPE, SORT1, SPATA7, SSBP2, ST6GAL1, STAT3, STK16, SUZ12, SYNCRIP, SYNE2, TAB3, TAF1, TAF15, TAF1D, TAF4B, TARS1, TERF2IP, THUMPD3, TIMM23, TMED5, TMEM156, TMEM167B, TMEM237, TMSB4X, TNIP2, TNRC18, TOP3B, TPRA1, TRAF7, TRAPPC6B, TRIM27, TRIP4, TRMT1L, TRPC4AP, TUBGCP6, TVP23B, UBP1, UCK2, UGCG, UIMC1, UPF3A, UQCR10, UQCR11, USP15, VAMP4, VBP1, VOPP1, WASHC1, WASHC2C, WASHC5, WDR53, WDR59, WDR73, WDR83OS, WHAMM, YAF2, YWHAE, ZAP70, ZBTB10, ZC3H3, ZC3H4, ZDHHC21, ZDHHC23, ZFP36L1, ZFP62, ZHX2, ZKSCAN1, ZNF341, ZNF430, ZNF460, ZNF658, ZNF664, ZNF7, ZNF700, ZNF772, ZNF780B, ZNF799, ZNF813, ZNF84, ZNG1B, ZNG1F, ZXDB
Column: pone.0040332.s004.xls-Promoter_SNV_Genes-Unnamed_3

Genes (26): ANAPC13, ARL17B, BACH2, BCL2, BCL6, BCL7A, BTG2, CCZ1B, CEP63, EBF1, FAM86B1, IGLL5, IRF8, MAN2A1, MEF2B, MRPL45, MYO1E, NCOA3, RFTN1, ROCK2, RPS17, S1PR2, STARD7, TCL1A, ZFP36L1, ZNF596
Column: pone.0040332.s004.xls-OCI-Ly1-SHM-Gene

Genes (12): BACH2, BCL2, CIITA, CXCR4, PARG, PIM1, PIM2, PLCXD1, RHOH, RPS17, RUBCNL, WASHC1
Column: pone.0040332.s004.xls-OCI-Ly8-SHM-Gene

Paper: PMC3395700
